Paper: PMC11100253
Gene lists read by software from the paper's tables and supplementary files (Rummagene). Names were converted to human gene symbols, whatever the organism studied; row order is not kept.

Column: 12944_2024_2126_MOESM1_ESM.docx-1-Gene
Genes (11): PNPLA2, PPARG, LIPE, FASN, CEBPA, CEBPB, SREBF1, SCD, ELOVL6, PPARA, MTOR
